Source: Rummagene, which extracts columns of genes from supplementary tables. Genes are given as human symbols even where the study used another organism, and not in the table's order.

Genes (13): EBI3, IFNA2, IFNB1, IFNG, IFNL1, IL1RN, IL27, JAK1, PRL, TGM2, TLR7, TLR9, TNF
Column: microorganisms-08-00295.nxml--Upstream_Regulator
Caption: from primary human islets at baseline (uninfected) and following CVB4 infection for 72 h (**Table 2**)  Proteomics. Differentially regulated genes in CVB4-infected SC-β cells compared to primary beta cells (results shown are for 72 h post infection)IFN-αTLR7PRLJAK1IL27IFNL1TNFTGM2TLR9IFNB1IFNGIFNA2EIF2AK2*EBI3IL1RN

Paper: PMC7074978
